Paper: PMC7382531
Gene lists read by software from the paper's tables and supplementary files (Rummagene). Names were converted to human gene symbols, whatever the organism studied; row order is not kept.

Column: cir-142-324-s002.xlsx-Supp_Table_3-Unnamed_8
Genes (30): ANKRD9, ATP1B1, ATP2A2, AZIN1, CAV1, CNOT1, CREBBP, FADS2, GBF1, GFRA3, GMPR, KCNE1, KCNH2, KCNJ2, KCNQ1, KLF12, LAPTM4B, LIG3, LITAF, MRTFB, NCOA2, NOS1AP, PRKCA, RNF207, SLC4A4, SLC8A1, SMARCAD1, SP3, SPATS2L, TCEA3

Column: cir-142-324-s002.xlsx-Supp_Table_6-Unnamed_2
Genes (29): ANKRD9, ATP1B1, ATP2A2, AZIN1, CAV1, CNOT1, CREBBP, FADS2, GBF1, GFRA3, GMPR, KCNH2, KCNJ2, KCNQ1, KLF12, LAPTM4B, LIG3, LITAF, MRTFB, NCOA2, NOS1AP, PRKCA, RNF207, SLC4A4, SLC8A1, SMARCAD1, SP3, SPATS2L, TCEA3
